Gene lists read by software from the paper's tables and supplementary files (Rummagene). Names were converted to human gene symbols, whatever the organism studied; row order is not kept.

Genes (95): ABTB2 ADM ANKRD33B BAZ1A BHLHE41 BIRC3 BST2 BTG2 CCL20 CCL5 CCN2 CD80 CFLAR CLCF1 CMTR2 CSF2 CSRP2 CXCL2 DDIT4 DUSP1 EDN1 EIF4E ETS2 F3 FBXO30 G0S2 GADD45B GCLC GZF1 HPS6 ID2 IER3 IFIH1 IL1A IL1B IL6 INHBA INSIG1 INTS6 IRF1 ISG15 KDM6B KLF5 LCMT2 MAP3K8 MEFV NFIL3 NFKBIA NFKBID NFKBIZ NOCT NOS2 NR4A1 NR4A2 NR4A3 PDE4B PELI1 PFKFB3 PIM1 PLEK PLK2 PMAIP1 PNMA1 PNRC1 PPP1R3C PPP1R3D PRDM1 PTGER4 PTGS2 PTX3 PVR RASGEF1B RASSF5 RGS16 RGS2 RNF19B RSAD2 RYBP SKIL SLAMF1 SLC2A3 SLCO4A1 SNAI1 SOCS3 TENT5A TFPI2 TIPARP TNF TOB1 TRAF1 TRIM36 TXNIP VEGFA ZC3H12A ZFP36
Column: 13567_2016_328_MOESM4_ESM.xlsx-DC_L-Gene_Symbol

Genes (116): ADM APOBEC3A ARL5B BAZ1A BCL2A1 BIRC3 BST2 BTG2 CARHSP1 CCL20 CCL5 CCNG2 CCR7 CD80 CFLAR CSF2 CSRP2 CXCL2 DENND5A EDN1 ETS2 ETV3 F3 FBXO30 FEM1C FOSB FOXF1 G0S2 GADD45B GBP5 GCH1 GCLC GZF1 HYLS1 ICAM1 IER3 IFFO2 IL10RA IL6 INSIG1 INTS6 IRF1 IRF8 ISG15 ITPKC JAG1 KDM6B KLF5 KLHL8 LCMT2 MAFF MAP3K2 MAP3K8 MAPK6 MARCKS MEFV MYLIP NAMPT NFATC1 NFIL3 NFKB1 NFKB2 NFKBIA NFKBIE NOS2 NR4A1 NR4A2 NR4A3 OLR1 PAPOLG PARM1 PCF11 PDE4B PELI1 PFKFB3 PIM3 PLEKHF1 PLK2 PMAIP1 PNMA1 PPIF PPP1R15B PPTC7 PRDM1 PTGER4 PTGS2 PVR RAB9A RABGEF1 RGS16 RGS2 RND1 RNF19B RYBP SAFB2 SCHIP1 SFPQ SKIL SLAMF1 SLCO4A1 SNAI1 TAMALIN TFPI2 THBD TIFA TLE1 TMEM88 TNF TOB1 TOP1 TRAF1 TRIM36 VEGFA ZBTB10 ZFP36 ZFP36L2
Column: 13567_2016_328_MOESM4_ESM.xlsx-DC_D-Gene_Symbol

Genes (174): ABTB2 ACER2 ANKRD33B ATF3 ATG14 ATP1A1 BHLHE40 BHLHE41 BST2 BTG2 CCDC93 CCL1 CCL20 CCL5 CCL8 CCR7 CD40LG CD80 CD83 CDC37L1 CDC42EP3 CEBPA CEBPD CFB CFLAR CLCF1 CLDN1 CLDN12 CMTR2 CSF2 CSF3 CSRNP1 CXCL2 DDIT4 DENND11 DEPDC7 DLC1 DUSP1 EDN1 EGR1 EHF ELAC1 ETS2 F3 FZD4 GADD45B GCSH GDNF GEM GEMIN2 GFPT2 GIMAP6 GPR132 GZF1 HCAR2 HDHD3 HHEX HPS6 ICAM1 ID2 ID3 IER3 IFNG IL10 IL1A IL1B IL1RN IL2 IL6 INHBA INSIG1 INTS6 IRF1 ISG15 KDM6B KLF13 LCMT2 LIG4 LTA MAFF MAP3K2 MAP3K8 MARCHF3 MED4 MEFV METTL18 MITD1 MLLT11 MTERF1 MTIF2 NFATC1 NFIL3 NFKB2 NFKBID NFKBIZ NOCT NOS2 NR4A1 OBI1 OLR1 PABIR1 PCF11 PDE4B PELO PFKFB3 PHF10 PHLDA1 PIM1 PLEK PLK2 PMAIP1 PNMA1 POLR1F PPARGC1B PPCS PPIF PPP1R15A PPP1R3C PPP1R3D PPTC7 PRDM1 PTGS2 PTX3 PVR QTRT2 RAB20 RASGEF1B RASSF5 RGS16 RMI1 RND1 RNF19B RNF34 RSAD2 RYBP SAA2 SAMSN1 SDC4 SELP SENP8 SGMS2 SLAMF1 SLCO4A1 SNAI1 SOCS1 SOCS3 TAMALIN TBC1D9 TIPE3 TMEM167B TMEM220 TMEM88 TNF TNFAIP2 TNFAIP6 TNIP1 TOB1 TRAF1 TRIM13 TRIM68 TRIP10 TXNIP VEGFA ZC3H12A ZFP36 ZNF175 ZNF181 ZNF200 ZNF235 ZNF565 ZNF567 ZNF582 ZNF677 ZNF814
Column: 13567_2016_328_MOESM4_ESM.xlsx-Mø_L-Gene_Symbol

Genes (167): ABHD13 ABTB2 ACER2 ANKRD33B ARHGEF5 ARL5B ATF3 ATP1A1 BAMBI BAZ1A BHLHE41 BIRC3 BST2 BTG2 CABYR CCL20 CCL5 CCL8 CCNL1 CCR4 CCR7 CD69 CD80 CD83 CDC37L1 CDR2 CEBPD CFB CFLAR CISH CLCF1 CLDN1 CSF2 CSF3 CSRNP1 CSRP2 CXCL2 DDIT4 DLC1 DUSP1 EDN1 EHF ENAH ETS2 ETV3 F3 FOS FOSB FZD4 GADD45B GBP5 GCLC GDNF GEM GFPT2 GIMAP6 GTF2B GZF1 HCAR2 HDHD3 HPS6 ICAM1 ID1 ID2 ID3 IER3 IFIH1 IL10 IL1A IL1B IL6 INHBA INSIG1 INTS6 IRF1 IRF4 ISG15 KDM6B KLF5 KLHL8 LIG4 MAFF MAP3K2 MAP3K8 MARCHF3 MARCKS MEFV MLLT11 MX1 NAMPT NFATC1 NFKB2 NFKBID NFKBIE NFKBIZ NOCT NOS2 NR4A1 OLR1 P2RY13 PCF11 PDE4B PDE4D PELI1 PFKFB3 PHF13 PHLDA1 PIM1 PLEK PLEKHF1 PLK2 PMAIP1 PNMA1 POLR1F PPIF PPP1R15A PPP1R3C PPTC7 PRDM1 PTGS2 PTX3 PVR RAB20 RAB9A RASGEF1B RASSF5 RGS16 RND1 RND3 RNF19B RSAD2 RYBP SAA2 SAMSN1 SCARA5 SCHIP1 SELP SERPINB2 SFPQ SGMS2 SIK1 SKIL SLC2A3 SLC39A2 SLCO4A1 SNAI1 SOCS1 SOCS3 TAMALIN TBC1D4 TBC1D9 TGM3 TIFA TIPE3 TMEM184C TMEM88 TNF TNFAIP2 TNFAIP6 TOB1 TRAF1 VCAN VEGFA ZC3H12A ZFP36 ZNF132 ZNF582
Column: 13567_2016_328_MOESM4_ESM.xlsx-Mø_D-Gene_Symbol

Genes (6): CD1B CD40 CD80 CD86 ITGAM ITGAX
Column: 13567_2016_328_MOESM1_ESM.docx-0-Unnamed_0

Genes (31): ATF3 BIRC3 CSF2 CSF3 CXCL2 ETS1 FOSB HHEX ID1 ID2 ID3 IFNG IL10 IL12B IL1B IL6 ISG15 JUNB KLF13 KLF5 LIG4 MEFV MYC NLRP3 NR4A2 PLEKHF1 SART1 TNF TNFAIP6 TXNIP YWHAB
Column: 13567_2016_328_MOESM3_ESM.docx-0-Unnamed_1

Genes (42): BST2 BTG2 CCL20 CCL5 CD80 CFLAR CSF2 CXCL2 EDN1 ETS2 F3 GADD45B GZF1 IER3 IL6 INSIG1 INTS6 IRF1 ISG15 KDM6B MAP3K8 MEFV NOS2 NR4A1 PDE4B PFKFB3 PLK2 PMAIP1 PNMA1 PRDM1 PTGS2 PVR RGS16 RNF19B RYBP SLCO4A1 SNAI1 TNF TOB1 TRAF1 VEGFA ZFP36
Column: 13567_2016_328_MOESM5_ESM.xlsx-Common_Response-Gene_Symbol

Genes (48): BCL2A1 BST2 BTG2 C11orf96 CCL20 CCL5 CD80 CFLAR CSF2 CXCL2 EDN1 ETS2 F3 GADD45B GZF1 IER3 IL6 INSIG1 INTS6 IRF1 ISG15 KDM6B MAP3K8 MEFV NOS2 NR4A1 PDE4B PFKFB3 PLK2 PMAIP1 PNMA1 PRDM1 PTGS2 PVR RASGEF1B REL RGS16 RNF19B RYBP SLC7A3 SLCO4A1 SNAI1 TNF TNFAIP3 TOB1 TRAF1 VEGFA ZFP36
Column: 13567_2016_328_MOESM5_ESM.xlsx-Common_Response-Human_Symbol

Genes (12): CXCL2 ETS1 ID3 IFNG IL1B IL6 ISG15 KLF13 NR4A2 TNF TXNIP YWHAB
Column: 13567_2016_Article_328.nxml--Gene_symbol
Caption: the investigated genes exhibited cell-type specific differences in average fold-change values, summarized in Table **5**  Direct comparison of mRNA levels for investigated genes in DC and MøUnstimulated cellsCXCL2ETS1ID3IFNGIL1BIL6ISG15KLF13NR4A2TNFTXNIPYWHAB

Paper: PMC4802613
